Paper: PMC9068652
Gene lists read by software from the paper's tables and supplementary files (Rummagene). Names were converted to human gene symbols, whatever the organism studied; row order is not kept.

Column: 11886_2022_Article_1666.nxml--Surface_marker_expression_by_flow_cytometry
Genes (6): POU5F1, TNNT2, THY1, CNN1, CD36, HEPACAM
